Gene lists read by software from the paper's tables and supplementary files (Rummagene). Names were converted to human gene symbols, whatever the organism studied; row order is not kept.

Genes (67): TNFRSF11A AMBP MARCO LPL IDUA BMP6 ITGB1BP2 TF TNFRSF10A CD4 ADAMTS13 GDF2 TEK HAVCR1 FABP2 GLO1 ACE2 DECR1 TGM2 PIGR IL27 CEACAM8 DCN MMP12 LEP SPON2 CD84 TNFRSF10B REN PRELP MERTK MMP7 SERPINA12 IL16 AGRP HBEGF SELPLG IL17D SRC PAPPA CTRC PTX3 SOD2 IL4R ADM PRSS27 XCL1 SORT1 TNFRSF13B STK4 PDCD1LG2 BOC PGF CD40LG THPO CCL17 OLR1 VSIG2 THBS2 IL36R VEGFD PARP1 CTSL PRSS8 HAO1 DKK1 IKBKG
Column: mmc3.xlsx-Table_S7-Table_S7_Related_to_Figure_5_Differential_expression_analysis_of_targeted_proteomes; mmc3.xlsx-Table_S7-Unnamed_5; mmc3.xlsx-Table_S7-Unnamed_10
Caption: DKK1 were more likely to achieve more weight loss in 12 months (Figure 5A; **Table S7**)  Table S7. Differential expression analysis of targeted proteomes, related to Figure 5

Genes (78): IGFBP1 GDF15 MMP9 PGLYRP1 TFF3 CTSZ RETN SCGB3A2 TNFSF13B MPO SPP1 PLAUR SELE EGFR CSTB CD163 AZU1 PECAM1 AXL MB CNTN1 ITGB2 TIMP4 VWF CASP3 CTSD CPB1 SIRPA CHIT1 TNFRSF14 IGFBP2 CCL15 MEPE SELP EPCAM KLK6 IL2RA CXCL16 RARRES2 LTBR CHI3L1 DLK1 IL6R CCL24 ANPEP EPHB4 CCL22 ICAM2 LGALS3 IGFBP7 PRTN3 CD93 TFPI IL18BP LGALS4 SPON1 TREML2 PLAT F11R CDH5 TNFRSF10C TRAP FAS MMP3 HSPG2 COL1A1 TNFRSF1A CCL16 PI3 IL17RA TNFRSF1B MMP2 PON3 ALCAM CPA1 GRN FABP4 PCSK9
Column: mmc3.xlsx-Table_S7-Unnamed_15; mmc3.xlsx-Table_S7-Unnamed_20; mmc3.xlsx-Table_S7-Unnamed_25
Caption: DKK1 were more likely to achieve more weight loss in 12 months (Figure 5A; **Table S7**)  Table S7. Differential expression analysis of targeted proteomes, related to Figure 5

Genes (70): CD40 MMP1 SLAMF1 TNFSF11 VEGFA CST5 CXCL6 CDCP1 OSM TSLP IL24 IL18R1 SULT1A1 CX3CL1 BDNF CXCL11 CXCL9 IL17A CCL7 IL10RA CXCL8 CSF1 CD274 CCL28 CXCL10 TNFSF12 IL10RB IL12B CASP8 FGF5 CD5 IL13 IL2RB TNFSF14 IL17C S100A12 CCL4 CCL11 IL4 SIRT2 CCL20 CCL23 ARTN TNFSF10 FGF19 CD244 DNER IL5 ADA HGF GDNF NRTN FLT3LG CD6 AXIN1 TNFRSF9 TNF LIF IL33 CCL25 CXCL5 LIFR LTA MMP10 CCL19 IL20RA IL10 IL20 IL15RA IL7
Column: mmc3.xlsx-Table_S7-Unnamed_30; mmc3.xlsx-Table_S7-Unnamed_35; mmc3.xlsx-Table_S7-Unnamed_40
Caption: DKK1 were more likely to achieve more weight loss in 12 months (Figure 5A; **Table S7**)  Table S7. Differential expression analysis of targeted proteomes, related to Figure 5

Paper: PMC9798029
